Source: Rummagene, which extracts columns of genes from supplementary tables. Genes are given as human symbols even where the study used another organism, and not in the table's order.

Genes (21): A4GALT, ACACB, ALDOA, ASPSCR1, ATF2, CEBPD, CREB1, CRTC2, ENO2, ENO3, GAPDH, HK2, IGFBP3, IRS2, PFKFB3, SLC2A4, STXBP4, TFAM, TFB1M, TFB2M, ULK1
Column: JCTH-11-998-s001.docx-0-Primer_name
Caption: 4 months to simulate long-term use in humans. Detailed methods are described in the **Supplementary File 1**  Supplementary methods  Click here for additional data file

Paper: PMC10318276
